Paper: PMC13655134
Source: Rummagene, which extracts columns of genes from supplementary tables. Genes are given as human symbols even where the study used another organism, and not in the table's order.

Column: 41522_2026_1063_MOESM1_ESM.pdf-4-Var1
Genes (34): BICDL2, UGT1A6, EPAS1, LY6G6C, IVL, TMEM171, KRT13, FGFBP1, MYO5B, PKP1, SULT2B1, PKP3, C6orf132, EPS8L2, KCNIP3, SERPINB4, KRT6C, BNIPL, ARG1, SOX9, RAB25, JUP, HSD17B2, KRT5, COL7A1, KRT17, TGM1, A2ML1, TGM3, LYPD3, SYTL1, GSTM1, IGSF3, DSP

Column: 41522_2026_1063_MOESM1_ESM.pdf-5-Esrp2
Genes (39): SDR16C5, AP1M2, RALGAPA2, PAPSS2, SPTBN2, EVPL, ZNF185, TMEM79, KLC3, IL1RN, SLC6A4, CHP2, TMPRSS13, CDKN2B, NECTIN1, MATK, CDH1, CDCP1, PITPNM3, SPINK5, CEBPA, PROM2, LIMK2, IL36R, CLIC3, ST14, AHCYL2, EPHA1, MPZL2, LAMC3, SULT1A1, NGEF, CELSR2, ZNF750, ZBTB7C, PTPRF, CAPNS2, GJB2, SLC4A9

Column: 41522_2026_1063_MOESM1_ESM.pdf-6-TMEM125
Genes (39): LAMA1, COL17A1, SLC17A7, SLURP1, TGM5, MAPK13, GGT6, PGLYRP3, ENPP3, CAMSAP3, NECTIN4, PPIF, ADGRF4, GAL3ST2, GPT, IL20RB, ELF5, GRHL1, LMO7, CEACAM19, GSDMC, DOCK8, UGT2A1, ENDOU, TRPV4, RBP2, TACSTD2, TTC22, CDHR4, SNN, CRB3, ALPL, ALOX15B, RASSF5, SERPINB12, SEMA4A, SDC1, TMEM40, SLCO2A1

Column: 41522_2026_1063_MOESM1_ESM.pdf-7-Pax9
Genes (35): ENTPD5, CD207, PLA2G4E, SERPINB3, ARHGEF37, TJP3, GALNT6, OVOL1, FADS6, MAB21L4, C1orf210, POU2F3, MYH14, BLNK, SEL1L3, ATP6V1B1, DUOX2, SACK1G, C1orf116, SACK1B, PERP, DMKN, TMEM253, DIRAS3, NHERF4, PIP, EPN3, SMIM5, PDE6A, VSIG8, PNPLA1, DBF4B, PPP1R14D, OCLN, DUOX1

Column: 41522_2026_1063_MOESM1_ESM.pdf-8-ALOX12
Genes (40): DSC2, SOX2, RAB19, BARX2, IL36A, ZBED2, RIN1, CYP2C18, CCL22, SCG2, C7orf57, FOXN1, SERPINF2, TRIB3, FCHO1, SLC67A1, CNKSR1, EDAR, STAP2, SDCBP2, BNC1, KRT78, LYPD6B, TCHH, LYZ, RBBP8NL, BSPRY, PPM1H, ESRP1, TMPRSS11D, CRYBG2, MAP7, IL36RN, VILL, CD1E, TMEM54, CARTPT, SP6, SPINT1, CGN

Column: 41522_2026_1063_MOESM1_ESM.pdf-9-AQP2
Genes (37): CD3G, CYP4F22, LIPH, SERPINB2, MAL, F2RL1, NPY, EPHB6, RHBDL2, GREB1, CLDN7, SOX21, TMEM184A, DEGS2, CHI3L1, MAP3K15, MFAP3L, THOC7, UGT2B4, GTF3C4, PADI1, LIPG, PDLIM2, SLC9A2, AQP5, SCNN1A, GNA15, SLC35D2, PGAP1, S100A9, CIDEA, INHBA, SULT1C4, SULT1B1, EPS8L1, CSPG5, SLC15A1

Column: 41522_2026_1063_MOESM1_ESM.pdf-10-CWH43
Genes (32): SCNN1B, CAMKK1, ACTC1, DSG3, TGFA, B4GALNT2, SLC5A1, UPK1B, KRT75, CLDN1, MROH6, FAM163A, SMPDL3B, ANKRD22, COL26A1, C9orf152, FAM3D, ASIC1, SPTSSB, LCN2, FZD10, TREX2, HPCA, HK3, HRNR, IFNLR1, DNASE1L3, CXADR, POPDC3, ATP6V1C2, PTPN13, FUT3

Column: 41522_2026_1063_MOESM1_ESM.pdf-11-FUT2
Genes (38): KRT4, C8orf58, PNOC, CLDN4, NEFM, TAC1, FER1L6, LIPK, SH2D4A, LPO, ADM2, DUOXA1, GPR107, ACTL8, ZNF366, PLA2G4F, FCER1A, SHE, SLC28A3, ULBP3, ACOT4, SNCG, TRPM6, DUOXA2, GAP43, CNFN, VGF, SST, LYPD2, VSIG10L, SLC6A20, LPCAT2, AZGP1, LYPD5, HKDC1, GALNT8, POF1B, SERHL2

Column: 41522_2026_1063_MOESM1_ESM.pdf-12-FA2H
Genes (37): ALKAL1, SLC35A4, FGF21, KCNH1, SPDYC, ESYT3, VNN2, CYP2W1, AADACL3, GJB6, GCNT3, GDF15, PTX3, TPRG1, ALDH1A2, HPSE, SERPINB7, MUC20, PHYHIPL, BCL2L14, TFAP2E, KLK12, CD3D, IL36G, PRRG4, PLCH1, PAPPA, KCNJ2, RNASE7, SLC39A7, CHST4, WNT7A, GALNT3, RTP3, MPV17L, CYP2C19, CERS3

Column: 41522_2026_1063_MOESM1_ESM.pdf-13-C1QTNF12
Genes (36): IL12RB2, ACER1, UGT1A3, SERPINB8, CYP1B1, NPAS4, SCEL, KLK13, FAM185A, RASSF9, DUSP5, LBP, SLC18A3, KRT23, MMP9, CYSRT1, ACKR2, PI3, AREG, MYO18B, BPIFA1, BHLHE23, C1RL, TMEM45B, LRRC26, ZACN, CRYGS, CARD14, SLC5A9, ANKRD37, PLA2G4D, DSG1, ACP3, LOC102723407, HEATR1, KRTDAP

Column: 41522_2026_1063_MOESM1_ESM.pdf-14-CRNN
Genes (40): MIXL1, HLA-DQA2, EYA4, FFAR4, SCUBE3, EXOG, LGALS9, ACAP2, DLX1, SLC22A31, DEFB1, IL17RE, ICAM5, LRMDA, MPIG6B, PRSS22, KRT84, RINL, CXCL17, CELF4, NPTX1, SBSN, PLLP, ABCC4, TMEM238L, MYH2, PALM2AKAP2, KRT36, GNMT, CLDN17, ISL1, DSC1, LIPN, FAM199X, GCNT2, C1QL4, NRXN3, CXCR2, C1orf56, SIDT1

Column: 41522_2026_1063_MOESM1_ESM.pdf-15-LAP
Genes (37): B3GAT2, SPINK7, EDA2R, NGB, SIGLEC5, CPVL, LOC102723407, CDSN, AHRR, CDHR1, ACTL6B, FCRL5, SECTM1, SEMA3D, MMP3, TMPRSS11E, UNC93A, SLC4A5, HOOK1, AR, S100Z, MX2, STYK1, GHRH, OR2F1, KRT35, HDC, DMRTA2, THSD4, CACNG3, SLC26A9, IL22RA1, MMP13, FLT3, XKRX, DEFB103A, OLR1

Column: 41522_2026_1063_MOESM1_ESM.pdf-16-TNFRSF8
Genes (39): SLC30A10, ILDR1, H2AC4, ZNF449, PNLIPRP3, LMOD3, PROX2, RNF225, SLC7A3, ELOB, SIPA1L1, HBB, CD1A, IL17A, CXCL1, LY6H, MAB21L3, OAS1, CXCL8, NIPAL1, DNAH7, GTF2A1L, CRISP3, MCCD1, CENPA, PLET1, GRIN3B, ZAR1, LYZL1, TGM7, WFDC5, KCNC3, CCR5, KLK9, KRT3, ALOX12B, CD1B, TOP1MT, COX8C

Column: 41522_2026_1063_MOESM1_ESM.pdf-17-TLR8
Genes (35): IGFL1, CAPN3, GPR55, MYADM, CA5A, CDH18, TMEM196, GFI1, GPR3, MMP12, PRMT8, GPR84, GABRA5, FCRL1, SLC1A1, CCDC166, MYO3B, GPR141, NCCRP1, RNF222, BHLHA15, MYH1, PRG3, PTGER2, ATP4B, ETNPPL, CLCNKA, PLAAT3, LGALS4, CNPY1, SLAMF9, IYD, CCL3, CCL20, SLPI

Column: 41522_2026_1063_MOESM1_ESM.pdf-18-Sh2d6
Genes (35): C4orf36, KLHDC7A, APOBEC3G, DNAJC10, IL3RA, GZMB, AWAT2, SEC14L4, FAM135B, CAPS2, PLPPR1, ABCA12, GPR22, TNP2, SMIM28, FAM181A, TNFSF15, STXBP5L, TMEM235, IFITM10, CYP24A1, PAGE3, ANKRD34C, FGF19, KLRB1, P2RY8, CEACAM1, BDNF, CRLF2, SMIM20, EEF1G, RUFY4, OSM, ESR2, STOX1

Column: 41522_2026_1063_MOESM1_ESM.pdf-19-Loxhd1
Genes (35): A2ML1, BICDL2, BNIPL, KRT17, PKP1, MYO5B, LYPD3, EPS8L2, LY6G6C, KRT6C, P2RY12, COL7A1, FGFBP1, SYTL1, C8orf34, GSTM1, KCNIP3, RAET1E, TGM3, JUP, MYBPC3, SOX9, DSP, C6orf132, RAB25, TGM1, PKP3, KRT13, UGT1A6, KIR2DL4, EPAS1, KRT5, IVL, SULT2B1, TXLNA

Column: 41522_2026_1063_MOESM1_ESM.pdf-20-SERPINB4
Genes (37): ARG1, IL1RN, AHCYL2, SLC4A9, AP1M2, CDH1, TMPRSS13, SPINK5, CDKN2B, MPZL2, TMEM79, PTPRF, EPHA1, GJB2, NECTIN1, EVPL, TMEM171, SDR16C5, LAMC3, NGEF, IL36R, MATK, ZNF185, ZBTB7C, ZNF750, SPTBN2, CELSR2, SULT1A1, CLIC3, IGSF3, CEBPA, HSD17B2, LIMK2, PROM2, CDCP1, PITPNM3, PAPSS2

Column: 41522_2026_1063_MOESM1_ESM.pdf-21-CAPNS2
Genes (39): CHP2, TTC22, SERPINB12, TACSTD2, SLC17A7, CAMSAP3, CRB3, LMO7, GGT6, GPT, ALOX15B, SLCO2A1, PGLYRP3, RBP2, GAL3ST2, SLC6A4, KLC3, ELF5, GSDMC, PPIF, CEACAM19, RASSF5, RALGAPA2, SEMA4A, COL17A1, SNN, TMEM125, MAPK13, ENPP3, IL20RB, NECTIN4, ST14, TMEM40, CDHR4, ALPL, SLURP1, ENDOU, LAMA1, GRHL1

Column: 41522_2026_1063_MOESM1_ESM.pdf-22-SDC1
Genes (36): SERPINB3, DUOX2, PERP, PLA2G4E, SACK1B, ATP6V1B1, PNPLA1, SACK1G, MYH14, C1orf116, TMEM253, NHERF4, DIRAS3, TGM5, DUOX1, VSIG8, UGT2A1, C1orf210, PDE6A, DOCK8, PPP1R14D, DMKN, POU2F3, BLNK, FADS6, OVOL1, DBF4B, EPN3, PIP, SEL1L3, TRPV4, OCLN, MAB21L4, ADGRF4, SMIM5, TJP3

Column: 41522_2026_1063_MOESM1_ESM.pdf-23-GALNT6
Genes (38): MAP7, VILL, LYPD6B, RAB19, ESRP1, KRT78, ENTPD5, FCHO1, ALOX12, CNKSR1, SPINT1, EDAR, TMEM54, TMPRSS11D, PPM1H, CARTPT, ZBED2, IL36A, RIN1, ARHGEF37, IL36RN, TRIB3, RBBP8NL, CD207, BSPRY, LYZ, CGN, SLC67A1, C7orf57, SOX2, SDCBP2, STAP2, CRYBG2, CD1E, SCG2, SERPINF2, FOXN1, SP6

Column: 41522_2026_1063_MOESM1_ESM.pdf-24-CYP2C18
Genes (37): CHI3L1, SOX21, MAL, DSC2, TMEM184A, SLC15A1, SLC35D2, AQP2, SLC9A2, LIPH, CLDN7, CD3G, S100A9, GREB1, CSPG5, RHBDL2, THOC7, NPY, UGT2B4, CCL22, PADI1, INHBA, CIDEA, MAP3K15, SCNN1A, EPS8L1, SULT1B1, MFAP3L, TCHH, SERPINB2, SULT1C4, PDLIM2, PGAP1, LIPG, BNC1, GNA15, BARX2

Column: 41522_2026_1063_MOESM1_ESM.pdf-25-GTF3C4
Genes (34): ANKRD22, EPHB6, TGFA, AQP5, POPDC3, FAM163A, DSG3, CWH43, DNASE1L3, HRNR, CYP4F22, MROH6, PTPN13, CLDN1, ATP6V1C2, FAM3D, CAMKK1, TREX2, UPK1B, F2RL1, ACTC1, FUT3, DEGS2, HK3, HPCA, COL26A1, SMPDL3B, SPTSSB, SLC5A1, FZD10, KRT75, IFNLR1, ASIC1, SCNN1B

Column: 41522_2026_1063_MOESM1_ESM.pdf-26-CXADR
Genes (36): LYPD5, SST, SHE, LCN2, LPO, PLA2G4F, ACOT4, POF1B, FCER1A, FER1L6, VSIG10L, SLC28A3, DUOXA1, CNFN, TAC1, NEFM, LYPD2, FUT2, B4GALNT2, KRT4, SNCG, ADM2, ACTL8, AZGP1, C9orf152, ULBP3, GAP43, LPCAT2, DUOXA2, SERHL2, CLDN4, GPR107, VGF, LIPK, TRPM6, GALNT8

Column: 41522_2026_1063_MOESM1_ESM.pdf-27-SH2D4A
Genes (38): PHYHIPL, GALNT3, HPSE, C8orf58, ALDH1A2, PLCH1, ESYT3, SPDYC, MPV17L, IL36G, HKDC1, GCNT3, RTP3, SLC35A4, GDF15, FGF21, KCNJ2, FA2H, PTX3, GJB6, CHST4, MUC20, SLC6A20, ZNF366, TPRG1, VNN2, PRRG4, CERS3, ALKAL1, PAPPA, CYP2W1, RNASE7, CD3D, BCL2L14, PNOC, CYP2C19, AADACL3, SLC39A7

Column: 41522_2026_1063_MOESM1_ESM.pdf-28-KCNH1
Genes (35): C1QTNF12, KRTDAP, SLC5A9, KRT23, SLC18A3, LRRC26, SERPINB8, BHLHE23, NPAS4, UGT1A3, ACER1, RASSF9, BPIFA1, HEATR1, KLK12, AREG, LBP, SERPINB7, PLA2G4D, TFAP2E, DSG1, DUSP5, PI3, MMP9, ANKRD37, CRYGS, CYP1B1, TMEM45B, ACP3, LOC102723407, WNT7A, KLK13, ACKR2, FAM185A, CYSRT1

Column: 41522_2026_1063_MOESM1_ESM.pdf-29-MYO18B
Genes (40): EYA4, CRNN, ISL1, PLLP, LIPN, DEFB1, CXCL17, CXCR2, IL12RB2, ACAP2, SIDT1, CLDN17, IL17RE, PRSS22, MPIG6B, SLC22A31, PALM2AKAP2, C1RL, DSC1, NPTX1, ICAM5, HLA-DQA2, CELF4, C1orf56, NRXN3, SCEL, ZACN, MYH2, LRMDA, KRT36, RINL, FFAR4, GCNT2, LGALS9, ABCC4, SBSN, CARD14, FAM199X, MIXL1, GNMT

Column: 41522_2026_1063_MOESM1_ESM.pdf-30-SCUBE3
Genes (37): SIGLEC5, FLT3, EXOG, MX2, OR2F1, LOC102723407, STYK1, CDSN, CPVL, KRT35, THSD4, IL22RA1, DEFB103A, DMRTA2, TMPRSS11E, GHRH, TMEM238L, EDA2R, C1QL4, MMP13, CDHR1, SLC4A5, SEMA3D, CACNG3, SECTM1, NGB, AR, AHRR, HDC, DLX1, B3GAT2, UNC93A, XKRX, KRT84, HOOK1, FCRL5, SPINK7

Column: 41522_2026_1063_MOESM1_ESM.pdf-31-OLR1
Genes (38): LY6H, CD1B, ILDR1, MAB21L3, SIPA1L1, PROX2, PLET1, ELOB, LMOD3, TNFRSF8, IL17A, ZNF449, MMP3, CENPA, S100Z, RNF225, OAS1, SLC7A3, CXCL1, CD1A, GTF2A1L, H2AC4, NIPAL1, ZAR1, KRT3, SLC26A9, TOP1MT, ALOX12B, GRIN3B, CRISP3, HBB, KLK9, TGM7, MCCD1, WFDC5, SLC30A10, ACTL6B, KCNC3

Column: 41522_2026_1063_MOESM1_ESM.pdf-32-COX8C
Genes (37): PNLIPRP3, SLC1A1, IYD, LGALS4, NCCRP1, GPR141, MYADM, CDH18, TMEM196, PLAAT3, MYH1, CLCNKA, GPR55, GPR3, CXCL8, CCR5, LYZL1, BHLHA15, CCDC166, CCL20, MMP12, RNF222, GPR84, DNAH7, SLAMF9, TLR8, CNPY1, MYO3B, IGFL1, PTGER2, GABRA5, GFI1, ETNPPL, CCL3, FCRL1, CA5A, PRG3

Column: 41522_2026_1063_MOESM1_ESM.pdf-33-ATP4B
Genes (34): BDNF, KLRB1, IL3RA, GPR22, GZMB, FGF19, SMIM28, C4orf36, IFITM10, TNP2, TNFSF15, SLPI, P2RY8, APOBEC3G, DNAJC10, SEC14L4, TMEM235, ESR2, CEACAM1, CAPN3, OSM, SMIM20, PRMT8, RUFY4, PLPPR1, EEF1G, AWAT2, ANKRD34C, STOX1, CYP24A1, STXBP5L, ABCA12, FAM135B, CAPS2

Column: 41522_2026_1063_MOESM1_ESM.pdf-34-Tmem210
Genes (34): RAB25, DSP, FGFBP1, C6orf132, P2RY12, KRT6C, SOX9, C8orf34, MYBPC3, KLHDC7A, TGM1, KRT13, RAET1E, FAM181A, CRLF2, PAGE3, KRT5, UGT1A6, EPS8L2, GSTM1, A2ML1, KRT17, SULT2B1, MYO5B, BNIPL, TXLNA, PKP1, EPAS1, KIR2DL4, IVL, PKP3, LY6G6C, SYTL1, TGM3

Column: 41522_2026_1063_MOESM1_ESM.pdf-35-JUP
Genes (36): IL1RN, HSD17B2, TMEM79, AHCYL2, SLC4A9, LIMK2, ZNF750, ZNF185, CLIC3, CDH1, EPHA1, LAMC3, LYPD3, SPINK5, TMPRSS13, GJB2, COL7A1, KCNIP3, BICDL2, SPTBN2, IL36R, MPZL2, PROM2, ZBTB7C, SERPINB4, TMEM171, EVPL, CDCP1, CEBPA, ARG1, IGSF3, MATK, CDKN2B, AP1M2, NECTIN1, NGEF

Column: 41522_2026_1063_MOESM1_ESM.pdf-36-PITPNM3
Genes (40): MAPK13, SNN, SLCO2A1, RASSF5, GAL3ST2, NECTIN4, RBP2, ENPP3, SULT1A1, GSDMC, CEACAM19, TTC22, CELSR2, RALGAPA2, TACSTD2, COL17A1, CRB3, SEMA4A, CAMSAP3, PTPRF, SERPINB12, ENDOU, SDR16C5, CDHR4, SLURP1, ELF5, GPT, CAPNS2, ST14, PGLYRP3, TMEM125, SLC17A7, SLC6A4, ALOX15B, GRHL1, KLC3, CHP2, LAMA1, ALPL, PAPSS2

Column: 41522_2026_1063_MOESM1_ESM.pdf-37-GGT6
Genes (35): MYH14, SACK1B, DUOX2, PLA2G4E, IL20RB, C1orf210, PDE6A, NHERF4, C1orf116, SACK1G, EPN3, VSIG8, TMEM40, ADGRF4, SMIM5, TJP3, BLNK, LMO7, OVOL1, DOCK8, TRPV4, TMEM253, DIRAS3, PNPLA1, FADS6, TGM5, PERP, DUOX1, SEL1L3, SDC1, DBF4B, SERPINB3, PPIF, OCLN, UGT2A1

Column: 41522_2026_1063_MOESM1_ESM.pdf-38-DMKN
Genes (39): MAP7, SP6, CNKSR1, SLC67A1, FCHO1, EDAR, SERPINF2, CGN, STAP2, ATP6V1B1, FOXN1, ENTPD5, ZBED2, POU2F3, ESRP1, IL36RN, IL36A, PIP, SDCBP2, ALOX12, CD207, KRT78, RIN1, LYPD6B, TMEM54, GALNT6, CD1E, PPM1H, SPINT1, CRYBG2, MAB21L4, PPP1R14D, TRIB3, LYZ, SOX2, ARHGEF37, RBBP8NL, VILL, BSPRY

Column: 41522_2026_1063_MOESM1_ESM.pdf-39-TMPRSS11D
Genes (38): CCL22, SCG2, CIDEA, CARTPT, S100A9, SULT1B1, AQP2, BNC1, SULT1C4, SLC15A1, EPS8L1, TCHH, SCNN1A, BARX2, MAL, LIPH, GREB1, UGT2B4, TMEM184A, DSC2, PADI1, PDLIM2, SOX21, NPY, SLC9A2, MAP3K15, RAB19, PGAP1, CYP2C18, CSPG5, INHBA, MFAP3L, CLDN7, CHI3L1, SLC35D2, C7orf57, RHBDL2, LIPG

Column: 41522_2026_1063_MOESM1_ESM.pdf-40-THOC7
Genes (33): F2RL1, PTPN13, CAMKK1, FAM3D, DNASE1L3, ACTC1, UPK1B, CD3G, ATP6V1C2, EPHB6, HK3, ASIC1, CLDN1, CWH43, SLC5A1, SPTSSB, FUT3, POPDC3, AQP5, HPCA, TREX2, FAM163A, SERPINB2, CYP4F22, DSG3, TGFA, ANKRD22, DEGS2, SCNN1B, GTF3C4, GNA15, MROH6, FZD10

Column: 41522_2026_1063_MOESM1_ESM.pdf-41-Ly6g6e
Genes (36): NEFM, HRNR, PLA2G4F, SHE, GALNT8, SLC28A3, LIPK, B4GALNT2, FUT2, ACTL8, VGF, C9orf152, LPCAT2, CLDN4, LPO, SERHL2, AZGP1, GAP43, CXADR, IFNLR1, LYPD2, DUOXA2, FER1L6, TRPM6, LCN2, GPR107, ADM2, SST, COL26A1, SMPDL3B, VSIG10L, ACOT4, LYPD5, KRT75, CNFN, DUOXA1

Column: 41522_2026_1063_MOESM1_ESM.pdf-42-POF1B
Genes (38): TPRG1, ALDH1A2, PRRG4, GJB6, ULBP3, GDF15, ALKAL1, CHST4, GALNT3, SLC6A20, GCNT3, IL36G, PTX3, RTP3, PNOC, CD3D, C8orf58, SLC39A7, SLC35A4, FCER1A, RNASE7, PHYHIPL, HKDC1, PLCH1, CERS3, PAPPA, SNCG, TAC1, BCL2L14, KCNJ2, FA2H, SH2D4A, ZNF366, CYP2C19, HPSE, FGF21, KRT4, SPDYC

Column: 41522_2026_1063_MOESM1_ESM.pdf-43-VNN2
Genes (37): CRYGS, ACKR2, DUSP5, BPIFA1, ANKRD37, KLK13, CYP1B1, FAM185A, TFAP2E, C1QTNF12, RASSF9, MPV17L, KCNH1, SLC5A9, NPAS4, PI3, ACP3, BHLHE23, SERPINB7, LBP, ACER1, AADACL3, MUC20, MMP9, LOC102723407, KRT23, KLK12, ESYT3, CYP2W1, WNT7A, DSG1, CYSRT1, KRTDAP, SERPINB8, UGT1A3, SLC18A3, TMEM45B

Column: 41522_2026_1063_MOESM1_ESM.pdf-44-Crygn
Genes (40): IL17RE, ABCC4, MIXL1, ZACN, MPIG6B, C1RL, SBSN, PLA2G4D, CARD14, LIPN, PRSS22, ISL1, AREG, HEATR1, IL12RB2, NPTX1, CRNN, C1orf56, CXCL17, KRT36, DSC1, LRRC26, GNMT, EYA4, DEFB1, MYH2, LRMDA, LGALS9, SCEL, ACAP2, HLA-DQA2, CELF4, MYO18B, PLLP, ICAM5, CLDN17, FAM199X, SLC22A31, PALM2AKAP2, CXCR2

Column: 41522_2026_1063_MOESM1_ESM.pdf-45-SIDT1
Genes (37): NRXN3, KRT35, B3GAT2, CPVL, SIGLEC5, UNC93A, TMEM238L, STYK1, C1QL4, SPINK7, SLC4A5, AR, RINL, KRT84, CDHR1, MMP13, EDA2R, NGB, EXOG, HDC, DLX1, OR2F1, HOOK1, FCRL5, MX2, IL22RA1, FFAR4, GHRH, SCUBE3, GCNT2, SEMA3D, DEFB103A, AHRR, THSD4, FLT3, XKRX, TMPRSS11E

Column: 41522_2026_1063_MOESM1_ESM.pdf-46-CDSN
Genes (37): SLC30A10, SIPA1L1, MAB21L3, ZAR1, CACNG3, CD1A, TGM7, MMP3, SLC7A3, ACTL6B, S100Z, LMOD3, NIPAL1, SECTM1, ZNF449, CD1B, RNF225, TNFRSF8, GRIN3B, HBB, IL17A, KLK9, OLR1, LOC102723407, DMRTA2, SLC26A9, KRT3, ALOX12B, OAS1, GTF2A1L, ILDR1, CENPA, KCNC3, LY6H, CXCL1, PLET1, CRISP3

Column: 41522_2026_1063_MOESM1_ESM.pdf-47-TOP1MT
Genes (37): PRG3, CCL20, FCRL1, GPR141, CCR5, MYADM, TLR8, CA5A, PTGER2, GPR55, CDH18, TMEM196, DNAH7, CXCL8, LYZL1, MYO3B, WFDC5, ELOB, NCCRP1, LGALS4, MYH1, CLCNKA, MCCD1, SLAMF9, COX8C, H2AC4, CCDC166, PNLIPRP3, RNF222, GABRA5, SLC1A1, BHLHA15, PLAAT3, GFI1, IGFL1, MMP12, PROX2

Column: 41522_2026_1063_MOESM1_ESM.pdf-48-CNPY1
Genes (35): OSM, GZMB, TMEM235, GPR3, SLPI, C4orf36, P2RY8, BDNF, GPR22, TNFSF15, CCL3, SMIM28, CAPN3, ANKRD34C, DNAJC10, FGF19, TNP2, IYD, ETNPPL, IFITM10, PLPPR1, PRMT8, STXBP5L, EEF1G, SEC14L4, ESR2, KLRB1, CAPS2, GPR84, CEACAM1, FAM135B, AWAT2, RUFY4, APOBEC3G, ATP4B

Column: 41522_2026_1063_MOESM1_ESM.pdf-49-ABCA12
Genes (14): IL3RA, CRLF2, KIR2DL4, CYP24A1, P2RY12, KLHDC7A, FAM181A, TXLNA, PAGE3, MYBPC3, SMIM20, C8orf34, RAET1E, STOX1
